Paper: PMC8866195
Source: Rummagene, which extracts columns of genes from supplementary tables. Genes are given as human symbols even where the study used another organism, and not in the table's order.

Column: Table_1.xls-Sheet_1-Gene_Symbol
Caption: and elevated in tumor samples while 22 were hypermethylated and down-regulated (Figures 2A–C and **Table S1**)  The final 75 differentially expressed MDGs. Sheet 1: The final 75 differentially expressed MDGs. Sheet 2: The gene list of DEGs and MDGs from TCGA-PAAD and ICGC-AU datasets  Click here for additional data file
Genes (73): HAL S100A2 S100P KRT20 DDX43 HCAR1 S100A14 PPP1R14D CALML3 CELA3B AGR2 ZNF703 CD55 KLF4 IGFL3 FXYD3 ANXA13 AQP12B CAPRIN2 PHYHD1 HTR1B SPINK4 CXCL3 SLC15A2 MIA CLDN18 LRRIQ4 ASCL5 AMIGO2 KLF2 AKR7A3 SLC45A3 FGF20 STOM SH3BP1 NMUR2 MOGAT2 CSTA PTPRH ARL4D GPRC5A CTRB2 EPHX4 DOK5 LRRC31 CDX1 CXCR4 RBPJL HES6 PNMA1 SOWAHC BMAL2 CLDN4 ZFP57 TFF3 CLDN23 CD69 LGR5 TMEM97 FITM1 GREB1L SLAMF1 LPCAT4 AIF1 SEC11C GPT MTMR11 CPA1 GPR65 PON3 KCNJ8 MAPK3 MKRN3

Column: Table_1.xls-Sheet_2-MDGs_TCGA-PAAD
Genes (393): RGPD2 KLF4 GCSAM IL20RB LRFN5 SLC25A33 ZNF750 MT3 RRS1 PLD3 ZNF570 GALE CCNI2 CCDC106 CDK5R1 EHD1 SLC1A7 BTN3A3 AKR7A3 ENG BEX4 GSTA4 ZNF595 HES6 LYPLA2 AIF1 ZNF730 CYB5A NRARP RAB36 SLC32A1 SYT8 KLF2 TSSC4 NQO1 UBTF MAFB GREB1L ERVMER34-1 FAM135B PTGIR CASP1 CSF2RB FANCA LTA EPHX4 AQP3 ZNF492 CYP3A5 ZNF257 LRRIQ1 TSPYL4 ABCC2 TST HOXD8 NMUR2 ELL2 CD55 AQP12B LPCAT4 NKX6-3 PPP1R15A CDCA8 POPDC1 S100P GPR162 LYL1 RAB26 MAGIX TP53I13 SSBP4 FCGBP ARX CRIP1 FXYD6 S100A6 RPS27L RASSF10 CLDN23 CPA1 PCDH10 TFF3 RCAN3 KLRG1 EFNA3 RBPJL KRT17 HM13 ZNF280A CLPTM1L MTMR11 NT5M PDZD4 RIPPLY2 CXCR4 NOX1 ZFP57 ZNF461 DHPS SULT1C2 ABHD14A-ACY1 CAMK2N1 PHPT1 MSI1 MOGAT2 AMIGO2 PYCARD FITM1 TNFRSF13C BMAL2 PRDX1 SLC25A14 CKS2 CLDN15 CLDN18 ATP6V0A1 ARHGDIG DGUOK TMEM171 LGR5 ODAD4 ZNF726 ADRA2A ZNF568 DCUN1D2 UNC93B1 PEG3 LRRC34 IGFBP6 PARP14 ABCD1 PATL1 FAM3D IER5 INPPL1 IGFL3 GPHA2 LDOC1 FOXE1 CAPRIN2 RAB38 CNIH2 PDIA2 EPGN B3GNT8 MARCKSL1 MT1F RASD1 SHB NKX6-2 SLITRK1 ZC3H12A KRT20 TRIM29 ZNF90 HMGCS2 LRRN3 S100A11 CCM2L C2CD4B DOK5 MYL12A DYNLL2 SLFN12 SPINK4 IGFLR1 CELA3B TNFSF13 ZNF593 CT83 PIM3 PSMG3 CYB561A3 GBP4 CDS2 TAGLN APOF S100Z KCNJ13 RTP4 ARL4A RASSF7 BIK TMEM40 EPX RGS9 ZNF43 HUNK NUDT16L1 HNF4A CTSH COXFA4L2 TIMM17B ANXA13 BPIFB2 TMT1A PON3 STUB1 HFM1 ZNF471 DNAJB5 BHLHE40 NAA20 TIMM22 FBXL8 IRX2 SQLE MSRB1 CR1 SLPI CBX4 HCAR1 TDRD1 CXCL3 KIF12 KLF6 INSL4 CNNM4 AREG MIA ITM2C CYP4F2 CTRB2 C2CD4A CATSPER3 SOWAHC RPS6KA6 ANKRD65 SPDYC FUOM SLC40A1 EIF5A2 USP2 NDRG1 SOX15 IL13RA2 LGALS7B ZNF880 STOM USP27X LRRC31 FXYD3 TREML4 S100A14 KLHDC9 QDPR CRY2 NR0B1 FOXP4 PTPRH GPRC5A PHLDA2 ZNF703 S100A2 CELA2A POMT2 GCOM1 C9orf152 CRCT1 SYP KLHL9 TMEM219 FOXD1 AHR AGFG2 RANBP3 ANXA6 AGR2 DHRS2 CDO1 TRIM67 COL2A1 PKDCC FBXW12 ACLY SLC15A2 B9D1 CERKL TMEM97 ERCC1 MAPK3 HTR1B TBX19 CDX1 SACK1C TP53TG3D TBC1D10A PRKAB1 ACTB AGT GPR65 AK1 STAP1 G6PC3 TAS1R1 ZNF740 ABHD15 FAM174A NAPRT ASPHD1 BAMBI CES3 CLDN4 GPR150 BCL2L15 ACTR3 CITED4 PHYHD1 RAP1GAP2 PPP1R14D UGT1A6 PTCRA ELF3 RHBDL2 KRT19 CHRNA9 ARL4D ALG2 FGD2 VMP1 PRSS41 ELF5 NANOS3 RAB8B TEKT2 TOM1L2 SH3BP1 RAB3A LDHC TMPRSS12 ZNF728 GNMT PNMA1 CD69 HAL POLM ZNF675 SEC11C PDK4 ZNF614 EFCAB12 ARFRP1 CDK5RAP1 LDLR FGF20 ASCL5 KCNJ8 PPP1R9B SPRYD3 PEMT BEND6 TAC1 CD79B KLF5 LRRC10B CSTA SLC45A3 STK31 B3GNT7 PLA2G2A ZMYND10 QTRT1 ZSCAN25 POU4F1 PROZ SLC9A7 ZC3H10 DDX43 CDKN1B RAB39A CAPS TMEM168 IFT172 GPT RIPK3 IL2RG LHFPL4 HOXD1 PIM2 SSUH2 GDI1 REST MKRN3 SOX17 PLOD2 SFN RXFP4 LRRIQ4 CALML3 SLAMF1 DNAJC22 FAM133A ISCU

Column: Table_1.xls-Sheet_2-MDGs_ICGC-AU
Genes (624): FGFR2 PRSS1 RGS9 PRSS8 GIMAP7 PPP1R3C SH3GLB1 MYO1A CLIC3 ZNF514 RAP1GAP CXCL3 NTSR1 HAL ZNF497 IFT172 HAVCR2 PLS1 DUSP10 PSMB2 LRFN5 KRT15 VNN1 SYNE4 FAM25A ALG9 ASPSCR1 IL22RA1 RPS6KA6 SOCS1 TM4SF18 MKRN3 SUCLG1 CMTM7 TOM1L1 DSC3 CMTM3 MMP7 KLHL41 UQCC6 TMSB4Y DLGAP4 STK31 IGFL3 CD93 AIF1 ZNF3 CNR2 MOB3A CEP89 MUC13 RPS6 HEPACAM2 GPT IL1R2 PCSK1 JMJD7-PLA2G4B PIWIL1 PRR15 SNRNP35 PTPRH CLDN23 UGDH CEP128 CENPV CDR2 FADS2 PPP1R1B OAF QRSL1 CYP2W1 HTR1B B3GNT4 SAMD14 GNA15 FRMPD1 NFATC4 ARHGAP4 ITLN1 RILP CNTNAP3 FURIN ERN2 PIPOX FGF20 HMGCS2 ACTA2 HSD17B1 KRT20 IRX5 PDCD4 ELF5 CD52 DLEU7 PLA2G3 NAA20 POLR3K CCKAR DLL4 POP4 NHSL1 NOXO1 PSMC4 REG4 AVPR1A IL10 ABR SALL4 STIL ATP1B1 BHLHE41 AXIN2 DGKE SYNM LIMS1 HOXB8 KRT6A TMEM8B HCAR1 TPM2 ACVR2B APOM KDM2B MIA3 RBPJL ABCD1 KRT13 TESPA1 BPHL SLC15A2 RBM12B FXYD3 SPRY4 FAM149A ARHGAP30 NME6 P2RY11 GSTM1 SERPINA1 MAPK3 GULP1 ABCB9 HHEX SMARCD3 GARIN5A CD3D ZNF750 LMO4 CDH19 FAS ALDH1A1 TMEM200B REG1A MMP19 DDX43 FEM1B SLC16A12 PANK1 ANXA1 RAB12 COL1A1 KCNJ8 DRC12 ABCG8 SZT2 PARD6A REM2 ACAT1 SOWAHC PGF NR0B2 ADAMTS4 PHYHD1 BACE1 CLRN3 SLC9A4 LDHC FAM3C CRLS1 SFTA2 SLC7A6 THEMIS PLA2G5 DDX60L PIM3 LGALS7B PITRM1 SEPHS2 RAB25 KCTD17 CD3E STARD10 CIMAP1B CD8A FBXW11 LMOD3 VAMP5 RPS18 CYP4F2 MTMR11 E2F6 LRRC31 GJB1 B4GALT6 MT2A CD226 TDP2 RGS2 NTS CXCR3 ANXA4 DUSP2 FCRL6 IKZF3 RNF128 ZNF7 SNAPC1 ZNF43 DUSP5 NEURL1 SLC2A1 KLK10 ARHGAP29 PTHLH KLF4 ZDBF2 TRIO SLC28A2 FOXA1 MBOAT7 TNFRSF8 CELA3B C15orf62 BMP4 PPFIBP1 RGS14 TP53AIP1 KCNK5 B3GNT6 CLEC4A LRRN4 DES GPHRB LYSMD4 COL7A1 MXRA8 CXCR4 PPP6R1 ALDH3A1 EPHB3 MYBPHL CXXC5 RPS7 FBXO2 HPGD CTRB2 GPRC5A POU2AF2 GBP5 SPATA12 TMEM88 CLDN18 SLC22A15 CSTA POLR1G GLB1L RORC GBP6 PSEN2 LGR5 PRKCH EFS TMEM150A COX7A1 GIT2 LRRC66 COL16A1 KGD4 CAPN13 BAMBI DOCK7 XRCC4 SOX2 SULT1C4 CSF3 EPHX4 SOX15 HOXA11 PGM2 ASCL5 ITPR2 KLF2 CLDN15 CT83 CANT1 RPL4 TMEM97 CXCL5 ITGA2 CDX1 DOK5 DENND2D HIBCH ARL17B MPEG1 SULT1A2 LCK ANKRD31 IL20RA SPI1 EEF2 ZNF507 PPP1R14D GRM5 SENP5 ZYG11A GPR65 SSTR5 DIS3L ADRA2A ENPEP C9orf152 PARD3 TACR2 EIF4EBP1 NOS3 AGR2 TINCR SLC10A6 RELL2 ACKR3 TNNI1 IGFBP7 AKR7A3 TUB TNIP3 SLC22A25 MIA ANKRD62 GSPT2 ZFP57 ADIRF HOXA13 MAOA SEC11C IQCK CLDN4 ATL2 LAT BOK BMP7 POLR3G AQP5 RASSF7 BMAL2 SPRED3 ARHGEF26 ANXA9 PLEKHB1 RASIP1 CD69 SOD2 DRD1 ANGPT2 CMIP NEIL1 SLAMF1 TRAP1 ECE1 DLK2 LSR WNK4 GJB2 KRT5 LYPLA2 DLK1 IL2RB RPL3 CD247 BEX4 TP73 HS3ST3A1 FGFR3 RPS19BP1 PLEKHD1 CDKN2C PLOD2 HEY1 FOXH1 RRBP1 DCBLD2 PIK3R3 CXCL11 GDPD3 SLC4A4 UQCC1 S100A2 TMEM107 SLC3A2 LRRIQ4 SLC38A3 ANKRD65 LPCAT4 PTGIR ENKD1 FGFRL1 AFMID MTRF1L TBX20 BCL6 SP5 DKK4 DND1 DUSP6 SP4 PRKAB1 MAGEB2 HAUS5 AMIGO2 GBA2 ZNF350 CD28 ZBTB24 KIF1C PTBP3 SEMA4C AQP12A PDCD6IP SLC52A1 UGT2B7 MAPK9 SLC14A1 GP6 GTF2IRD2 WNK2 GUCY2D AQP12B NAPA VPS72 ATP2A3 NOMO2 SYP ZNF660 ARRB2 ASPG ANXA13 DOK2 S100A14 NMUR2 ECSCR STXBP3 B3GNT7 PON3 MAPKAPK5 SETDB2 TSPAN11 FUOM PRPSAP2 ALOX12 CLDN3 SLC9A7 ZNF35 LIMS2 CYP2J2 VSIG10 ZNF880 SNN FGF11 SPRY2 DYNLT4 NSMF FBXO10 CHRNA9 CD9 SH3BP1 TIGIT NPC1L1 SPINK4 FAM186B ZNF461 ABHD6 TBC1D2 HOXC10 SLC45A3 ELMO1 BCL2L15 CYB5R2 STAMBPL1 NAT2 ZSCAN23 GOSR1 USP6 IL12RB1 CSGALNACT1 OPTN REG3G RAB3D KCTD11 ACTG2 RGS5 SMARCA1 CALML3 LGALS4 PTGER2 CD5 ASPHD1 SEL1L ZBBX SYCP2 GCNT3 PC RHOU RNF175 S100A4 KIF3B PLEKHJ1 PVRIG SIT1 LTC4S AZGP1 SNX31 NRP2 ABTB1 SHC3 RABGGTB LHFPL7 DKK1 CRYGS ITGA1 KIF3C STOM NAB1 LZTFL1 SYT8 BEX1 CCDC9 MUC2 ZNF513 ASH2L GREB1L BNIPL GSTM4 KLRK1 RHOBTB3 PRSS33 CAPRIN2 S1PR1 CCDC8 ZNF703 AIM2 BTG2 PLA2G2A ZXDB FAM216A S100P MOGAT2 DNALI1 STUB1 BHMT2 NDUFAF6 IQCC CPA1 SAPCD2 KREMEN2 ZFPM1 CCDC74A MFAP4 ARL4D LDOC1 TMEM181 CTRB1 ACAA1 TRAF1 HES6 FUZ BARX2 ANKUB1 LGALS7 SACK1E ANKRD13A AGFG2 NXPE2 USP18 PNMA1 ITGB6 HIF1A HOXC13 UBFD1 FBXW8 FITM1 ZNF24 ZNF839 JPH4 COXFA4L2 CD55 RNF144A TSPAN15 NKX6-3 SYNGR3 ASAP1 FOLH1 IGF2 FZD4 UBR3 NUDCD1 SPINK1 KIF19 TFF1 GFUS SYNPO2L TFF3 HABP2 RPL7L1 TFF2 AGPAT2 KBTBD8 FERMT1 SLC38A11 SHC4 HOXB2 FAM178B PLAGL1 C6orf15 ZNF254

Column: fimmu-13-803962.nxml--Gene
Caption: regression analyses. Among them, 35 MDGs were significantly correlated with OS (p < 0.05) (**Table 1**)  Univariate Cox regression analysis results of the 35 MDGsKLF4ARL4DGPRC5ADOK5EPHX4ANXA13SLC45A3PTPRHSEC11CLRRC31CXCL3PHYHD1CSTAIGFL3HCAR1TMEM97CLDN18AMIGO2SOWAHCCLDN23HTR1BMTMR11CLDN4S100PFXYD3PPP1R14DLPCAT4KRT20AGR2S100A14ARNTL2C5orf38GREB1LCD55S100A2
Genes (34): LPCAT4 S100A14 CLDN18 KLF4 CSTA AMIGO2 TMEM97 SOWAHC SLC45A3 PHYHD1 ARL4D ANXA13 GREB1L MTMR11 DOK5 BMAL2 KRT20 CD55 AGR2 PPP1R14D HCAR1 IGFL3 CLDN23 CXCL3 CLDN4 EPHX4 HTR1B FXYD3 LRRC31 S100A2 SEC11C S100P GPRC5A PTPRH
